Source: Rummagene, which extracts columns of genes from supplementary tables. Genes are given as human symbols even where the study used another organism, and not in the table's order.

Genes (6): EXOSC10, EXOSC2, EXOSC9, MAPK1, PSMD8, TP63
Column: 41431_2024_1678_MOESM2_ESM.xlsx-table_S10-Unnamed_2

Paper: PMC11576899
